Paper: PMC12532687 (part 3 of 4)
Source: Rummagene, which extracts columns of genes from supplementary tables. Genes are given as human symbols even where the study used another organism, and not in the table's order.

Column: 41591_2025_3887_MOESM2_ESM.xlsx-Supplementary_Data_17-feature
Genes (520): A2M, AADACL2, AARS2, ABCA2, ABCB1, ABCB4, ABHD17A, ABI3, ABLIM1, ABTB3, ADAM19, ADAM28, ADAMTS10, ADAMTS19, ADAP1, ADARB2, ADD2, ADGRB2, ADGRE2, ADGRG1, ADGRG5, ADK, ADTRP, AFF3, AGAP1, AGPAT5, AGRN, AHDC1, AHRR, AJM1, AJUBA, AKAP6, AKAP7, AMH, ANGPTL1, ANK3, ANKRD18B, AP1S3, APBB2, APOBEC3B, ARHGAP15, ARHGAP24, ARHGAP42, ARHGAP8, ARHGEF28, ARID3A, ARL6IP4, ARVCF, ASCL2, ATP5MC2, B3GAT1, BACE2, BACH2, BANK1, BCL11A, BCL7A, BEND4, BEND5, BIRC3, BLK, BLMH, BLNK, BNC2, BTBD17, BTLA, BTNL9, C12orf42, C12orf56, C17orf107, C19orf84, C1orf21, CACNA2D2, CARMIL3, CAVIN3, CBLN3, CCDC141, CCDC191, CCDC50, CCDC61, CCNH, CCSER1, CD101, CD164L2, CD180, CD19, CD200, CD22, CD40, CD7, CD72, CD79A, CD79B, CD83, CD84, CDCA7L, CDH6, CDK14, CDK20, CDK6, CELSR1, CEP78, CERCAM, CFAP90, CFLAR, CHPT1, CHST12, CLDND2, CLEC17A, CLIC3, CLIC4, CLNK, CLYBL, CNNM1, CNOT10, CNR1, CNR2, CNTN5, CNTNAP2, COBL, COBLL1, COCH, COL19A1, COL4A2, COL4A3, COL4A4, COLGALT2, COPG1, CORO2B, CPNE5, CR2, CRABP1, CRISPLD1, CROCC2, CRY1, CSMD2, CSPG4, CST3, CST7, CSTA, CTSL, CXCL17, CXCR5, DACT2, DAGLB, DAPK1, DBNDD1, DBX2, DCAKD, DENND5B, DERL3, DIRAS1, DIXDC1, DKK3, DLG5, DMRTA2, DOCK1, DPF3, DSP, DTX1, DTX4, E2F5, EBF1, EBF4, EML6, ENO4, ESRRA, ETS1, F2R, F3, FADS3, FAM110C, FAM111B, FAM177B, FAM3C, FAM47E, FAM53B, FASLG, FCER2, FCGR2B, FCRL1, FCRL2, FCRL3, FCRL5, FCRL6, FCRLA, FFAR1, FGFBP2, FHIT, FNBP1, FRMD4A, FYN, FZD10, GAD1, GALR1, GAPT, GATA3, GDF7, GFI1, GFRA1, GIPR, GK5, GLB1L2, GLO1, GLRA3, GLYATL1B, GNG7, GNLY, GNMT, GNPDA2, GPM6A, GPR15, GPR153, GPR183, GPRC5C, GPX3, GRIK4, GRIN2C, GSR, GZMA, GZMB, GZMH, GZMM, H2AC25, HAAO, HAND1, HDAC9, HEATR9, HES4, HES5, HIVEP3, HLA-DMB, HLA-DOA, HLA-DOB, HLA-DQA1, HLA-DQB1, HLCS, HPSE2, HRK, HS3ST1, HVCN1, ID3, IDH3A, IER5, IFI44L, IFT57, IGF1R, IGLL5, IL4R, IL6, IL7R, ISL2, ITGB2, ITPR1, JCHAIN, KBTBD8, KCNG1, KCNH8, KCNU1, KDM5B, KHDRBS2, KIAA0513, KIAA1671, KIF19, KIFC3, KIR2DL1, KIR3DL2, KLHL14, KLHL29, KLRD1, KLRK1, KMO, LAG3, LAMA5, LAMC1, LAMP3, LARGE1, LARGE2, LCNL1, LDLR, LGR6, LHX8, LIX1, LLGL2, LOC102723407, LOC124903372, LRRN3, LUZP2, MACC1, MACROD2, MAD1L1, MAP2, MARCHF11, MARCHF3, MARK3, MATK, MATN1, MBTD1, MEF2C, MFAP4, MIB2, MICAL3, MKX, MLC1, MLH3, MMP23B, MS4A1, MS4A6E, MSX2, MTCL2, MYBPC2, MYO1B, MYO1E, MYO1G, MYO6, MZB1, N4BP3, NBEA, NCAM1, NCOR2, NCR1, NEFM, NETO1, NFKBID, NIBAN3, NIPAL4, NKG7, NKX2-6, NMUR1, NR2F2, NR6A1, NT5E, NUAK1, NXPH2, ORC5, OSBPL10, OSBPL3, OSBPL5, OSBPL7, P2RX5, P2RY14, PARM1, PAWR, PAX5, PCDH9, PDE4B, PDE4DIP, PDGFRB, PDLIM1, PEAK3, PEG10, PFKFB3, PHF21B, PIK3AP1, PIP5K1B, PKD2, PKIG, PLAUR, PLD1, PLEKHG1, PLPP5, PLXND1, PNOC, POLE, POU2AF1, POU2AF3, PPP1R14A, PRDM16, PRF1, PRIMPOL, PRKCZ, PRND, PRR19, PRR5L, PRRX1, PRSS23, PTGDR, PTGDS, PTK2, PTPN6, PTPRJ, PTPRK, PTPRO, PZP, QRSL1, QSOX2, RAB11FIP5, RAB27A, RAB30, RAI1, RALGPS2, RAPGEF5, RASGEF1B, RASGRP3, RBM26, RERE, RET, RGS9, RNF135, RTP5, RUBCNL, RUNDC3B, RUNX3, S1PR5, SALL3, SAV1, SBK1, SCGB1A1, SCN3A, SCN4B, SDK2, SEL1L3, SEMA4B, SEMA6B, SH2D1B, SH2D2A, SHQ1, SIM2, SIT1, SLA2, SLC15A2, SLC16A9, SLC1A7, SLC22A3, SLC25A24, SLC32A1, SLC35G2, SLC38A11, SLC6A11, SLC7A5, SLC7A6, SMC4, SMC6, SNED1, SNX22, SOX13, SPEG, SPIB, SPN, SPON2, SSH3, ST6GALNAC3, ST7, STAP1, STEAP1B, STK32B, STRBP, SWAP70, SYNPO, SYT15, SYTL2, SYTL3, TBC1D8, TBX21, TCF4, TCL1A, TCTN1, TESPA1, TFAM, THBS2, TK2, TLR10, TM4SF1, TMEM150B, TMEM156, TMEM216, TMEM231, TNFAIP8, TNFRSF13B, TNFRSF13C, TNIP3, TNR, TOGARAM2, TPD52, TREML2, TRIM2, TRMT6, TRPC4AP, TSEN54, TSHZ3, TSPAN13, TSPAN14, TSPOAP1, TTC16, TTC21A, TTC38, TTLL10, UBR3, UGT8, USP10, USP6NL, VOPP1, VPREB3, VSIG2, WDFY4, WFDC2, WRAP73, XYLT1, ZCCHC14, ZDHHC23, ZFP28, ZFR2, ZFYVE28, ZNF135, ZNF154, ZNF165, ZNF229, ZNF256, ZNF329, ZNF418, ZNF471, ZNF608, ZNF667, ZNF683, ZNF776, ZNF787, ZNF814, ZNF844, ZNF860, ZNF92, ZSCAN18

Column: 41591_2025_3887_MOESM2_ESM.xlsx-Supplementary_Data_18-feature
Genes (545): A2M, ABCA13, ABCC3, ABCC4, ABLIM1, ABLIM3, ACP6, ACRBP, ACY3, ADARB2, ADGRA2, ADGRD1, AGAP1, AHRR, AHSP, AKAP12, AKAP13, AKAP19, AKIRIN1, ALOX12, ANK1, ANK3, ANKRD18A, ANKRD33B, ANLN, ANO3, ANXA3, APP, AQP10, AREG, ARG1, ARHGAP17, ART5, ASPM, ATF3, ATF7, ATP11A, ATP2C2, AZU1, B3GALNT1, BARHL1, BCKDHB, BCL2L1, BCL2L15, BHLHE40, BIRC5, BLM, BMP6, BPI, BPIFA2, BPIFB2, C1orf115, CA1, CA2, CA6, CABP5, CALB2, CALD1, CAMP, CAMSAP2, CARD11, CAST, CAVIN2, CCAR1, CCDC181, CCR2, CD177, CD24, CD2AP, CD40, CD81, CDC14B, CDCA8, CDKN1A, CDT1, CEACAM1, CEACAM6, CEACAM8, CEBPE, CFAP161, CFAP210, CHI3L1, CHIT1, CHMP1A, CHUK, CILP, CIMAP1D, CLDN5, CLTCL1, CLU, CLYBL, CMTM5, CNTN5, COBL, COL17A1, COL19A1, COL6A3, COPS7A, CPNE5, CR1L, CRH, CRISP3, CRYBA4, CSGALNACT1, CSPP1, CSRNP1, CTDSPL, CTSG, CTTN, CXCL16, CXCL5, CYP19A1, CYP4F3, CYSLTR2, CYSTM1, DAAM1, DCAF12, DEFA3, DEFA4, DIPK1A, DMP1, DMTN, DNAH14, DNAH9, DNAJA1, DNAL1, DNM3, DNPEP, DOC2B, DPF3, DPYSL3, DUSP10, DUSP5, DYNC2I1, E2F2, E2F8, EAF1, ECHDC1, EDAR, EGF, EGFL7, EHD3, EI24, ELANE, ELL2, ELOVL7, ENDOD1, ENGASE, ENKUR, EPB42, EPHX3, EREG, ERG, ERMN, ERP29, ESAM, ETV3, EXOSC3, EYA2, F13A1, F2RL3, FABP4, FARSB, FAXDC2, FBN2, FBXO38, FBXO39, FGF21, FKBP8, FLRT2, FN1, FOSB, FOXK1, FOXO1, FSTL1, FURIN, FYN, GABRA5, GADD45G, GADL1, GAS2L1, GCG, GDF6, GFI1B, GJD2, GMPR, GNAZ, GNG11, GP1BA, GP6, GP9, GPD1, GPX1, GPX3, GRAP2, GUCY1A1, GUCY1B1, GZMB, H2AC11, H2AC6, H2BC11, H2BC21, H2BC8, H2BC9, H3C10, H4C1, HADH, HBA1, HBA2, HBB, HBD, HBEGF, HBG1, HBG2, HBM, HBQ1, HCST, HDLBP, HELLS, HEMGN, HEPACAM, HERC2, HGD, HJURP, HK2, HLF, HP, HSPA5, HTR2B, ICAM1, ID1, ID3, IER3, IER5, IFIH1, IFIT1, IFIT1B, IFIT2, IFIT3, IGDCC4, IGFBP1, IGFBP2, IGFBP3, IGSF9, IGSF9B, IL15, IL1B, IL1R1, IL21R, IL32, INHBA, INHBC, IQGAP3, IRF1, ISM1, ITGA2B, ITGB3, ITGB5, JAZF1, JUN, KANSL1, KAZN, KIF22, KLF4, KRT1, KY, LBP, LCN2, LEP, LEPR, LGALSL, LHX2, LRRC59, LRRC8B, LTBP1, LTF, LY9, LYG2, MAEA, MAFF, MAL2, MANEA, MAP3K7CL, MAPK8IP1, MARCHF2, MARCHF3, MCOLN3, MCTP1, MDGA1, MED12L, MEIS1, MFAP3L, MFSD2A, MFSD2B, MGLL, MGMT, MIB1, MICA, MICAL2, MKI67, MLF1, MMD, MMP8, MMP9, MMRN1, MOXD1, MPIG6B, MPO, MS4A3, MSRB3, MTDH, MTURN, MYDGF, MYEOV, MYL4, MYL9, MYLK, MYO7A, MYO7B, NCAM1, NDUFS6, NEXN, NFE2, NFE2L3, NFIL3, NID1, NISCH, NLRP3, NPDC1, NR4A1, NR4A2, NR4A3, NRGN, NRXN3, NT5M, NXNL2, NXPH2, NXT1, OASL, OLFM4, OLR1, OPTN, OR2W1, OR2W3, ORM1, OSBP2, OXT, P2RY12, PAG1, PARD3, PAX6, PBX1, PCED1B, PCGF3, PCSK6, PDE5A, PDGFRL, PDLIM1, PDZK1IP1, PEAR1, PER3, PF4, PF4V1, PGLYRP1, PHACTR1, PHLDA2, PHLPP1, PKHD1L1, PKMYT1, PLAUR, PLK2, PLTP, PMAIP1, PPBP, PPP1R15B, PRIMPOL, PRKAR2B, PRKCA, PROS1, PRPF18, PRPF3, PRR5, PRRT4, PRTN3, PSMD5, PTAFR, PTCRA, PTGER4, PTGR1, PTGS1, PTK2B, PTPRF, PTX3, PZP, QNG1, RAB20, RAB27A, RAB6B, RANBP6, RAP1GAP, RASAL2, RASGEF1B, RBAK, RBMS3, RETN, RGS1, RGS10, RGS18, RGS6, RHOBTB1, RIPK2, RNASE2, RNASE3, RNF111, RNF14, RNF144B, RRAD, RRM2, RRP1B, RSAD1, RUFY1, RUNDC3A, RUNX3, S100A8, S100A9, SALL1, SAMD14, SAMSN1, SCAPER, SCN1B, SDCCAG8, SEC14L5, SELENBP1, SELP, SENP6, SEPTIN5, SERPINB10, SERPINH1, SERTAD1, SGK1, SGPL1, SH3BGRL2, SH3TC2, SLC23A2, SLC24A3, SLC25A37, SLC25A39, SLC28A3, SLC2A5, SLC38A11, SLC40A1, SLC4A1, SLC5A11, SLC5A4, SLC6A2, SLC8A3, SLPI, SMOX, SMPDL3A, SNAI1, SNCA, SNX29, SOCS1, SPARC, SPOCD1, SPTA1, SPTB, SPX, SSC4D, STAT5B, STK10, STOX2, STRADB, SUCNR1, SUPT20H, SYNGAP1, SYNPO2, TACSTD2, TAGLN2, TAL1, TBC1D9B, TBXA2R, TCN1, TDRP, TGFB1, TGFB1I1, TGFBI, TGM2, THBD, THEMIS2, TICAM1, TLX2, TM6SF2, TMCC2, TMEM158, TMEM229B, TMEM272, TMEM40, TMEM98, TMOD1, TNFAIP3, TNFAIP8, TNFRSF21, TNFRSF8, TNFSF4, TNIP3, TNS1, TOM1L2, TREM1, TREML1, TRIB1, TRIM10, TRIM24, TRIM26, TRIM58, TRMT6, TRPS1, TSPAN14, TSPAN33, TSPAN5, TSPAN9, TTC7B, TUBB1, UPP1, USP3, VCL, VEGFA, VEPH1, VGLL4, VIL1, VOPP1, VPS13B, VPS37B, VPS54, VSIG2, VWF, WASF3, XKR9, XYLT1, ZBED11, ZBTB20, ZFAND3, ZNF423, ZNF703, ZSWIM6

Column: 41591_2025_3887_MOESM2_ESM.xlsx-Supplementary_Data_19-feature
Genes (622): AADAT, ABLIM3, ACRBP, ACY3, ADAM23, ADAMTS2, ADAMTS5, ADAP2, ADAR, ADGRE1, ADGRE3, ADGRG3, ADTRP, AGRN, AHRR, AKAP13, AKAP19, AKAP7, ALPK1, ALPL, ALPP, ANKRD22, ANKRD46, ANXA7, APBB2, APOBEC3A, APOL1, APOL2, APOL3, APOL4, APOL6, APP, ARF3, ARG1, ARHGAP17, ARL4C, ASAP2, ASGR2, ASIC4, ASXL2, ATF3, ATP11A, ATP8B4, AUTS2, B2M, BAIAP3, BASP1, BATF2, BATF3, BLM, BNIP2, BPIFB1, BSCL2, BST2, BUB1, C10orf88, C19orf47, C1QA, C1QB, C1QC, C2, C3, C4BPB, CA2, CA4, CA6, CA7, CACNA1D, CACNA2D1, CADM1, CALHM1, CALHM6, CARD16, CASP5, CAVIN2, CCL17, CCL3, CCL8, CCR1, CCR4, CD160, CD274, CD300E, CD300H, CD38, CD40, CD72, CD74, CD81, CD93, CDC16, CDH13, CDH15, CDK20, CDKN1C, CDON, CDYL, CEACAM5, CEACAM6, CENPB, CERS2, CFH, CHI3L1, CHUK, CIMAP1B, CKB, CLDND1, CLEC10A, CLEC5A, CLU, CMPK2, CMSS1, CMTM2, CMTM5, CNTN5, CNTNAP3, COBL, COCH, COL4A3, COL4A4, COLGALT2, CPAMD8, CREB5, CROCC2, CSPP1, CTBP1, CTNND2, CTSL, CTTNBP2, CUL1, CWF19L1, CXCL1, CXCL10, CXCL11, CXCL17, CXCL2, CXCL8, CXCL9, CYBRD1, CYP1B1, CYP2S1, CYP4F22, CYP4F3, DAGLB, DAPK2, DBX2, DCDC2C, DDX25, DDX60, DDX60L, DHX58, DOCK1, DPF3, DRAP1, DRAXIN, DSC3, DTNA, DTNBP1, DTX3L, DUSP6, DYNC2H1, E2F2, ECHDC3, EDAR, EDIL3, EEPD1, EGFLAM, EIF2AK2, EIF4E2, ELK3, EMP1, ENKUR, EPHA4, EPSTI1, ETV7, EXOC3L1, F3, FAM110D, FAM20A, FAM53B, FARP2, FASLG, FBXO17, FBXO38, FBXO39, FBXO6, FCER1A, FCER2, FCGR1A, FCGR3A, FCRL1, FFAR2, FGD2, FGF7, FGF8, FGFR1, FGL2, FHIT, FLT3, FMNL2, FOSL2, FOXK1, FRMD3, FXYD7, FZD5, FZR1, G0S2, GABRA5, GADD45A, GADL1, GAL, GBP1, GBP2, GBP3, GBP4, GBP5, GCH1, GCNT1, GDF10, GFI1, GFPT2, GFRA2, GIMAP4, GIMAP6, GJB6, GLB1L2, GMPR, GNAO1, GP9, GPR15, GRAMD1C, GRIK4, GTF2A1, GTF2E2, GTF3C5, GTPBP8, GUCY1A1, GUCY1B1, H2AC6, HAGHL, HAT1, HBEGF, HDAC4, HDGFL3, HEATR3, HELZ2, HERC5, HERC6, HES1, HES4, HES5, HIP1R, HIVEP3, HLA-A, HLA-B, HLA-DPA1, HLA-DPB1, HLA-DQA1, HLA-DRA, HLA-DRB1, HPCAL1, HSBP1, HTRA1, IER5L, IFI27, IFI35, IFI44, IFI44L, IFI6, IFIH1, IFIT1, IFIT2, IFIT3, IFIT5, IFITM1, IFITM3, IFNG, IGF1R, IGF2BP3, IGFBP7, IL10, IL12B, IL12RB2, IL15, IL15RA, IL1R1, IL1R2, IL27, IL31RA, IL4I1, INSR, IRF1, IRF7, IRF9, ISG15, ITGB3, JAG1, JAK2, JARID2, JCHAIN, KAZALD1, KAZN, KCNK3, KCNMA1, KCNN4, KDM5B, KDR, KHDRBS3, KLF16, KLF4, KLHDC7B, KLHL41, KREMEN1, KRT8, LAG3, LAMP3, LAP3, LGALS3BP, LGALS9, LGR5, LHFPL2, LHX8, LILRB1, LONRF2, LPCAT2, LRBA, LRP2, LRP3, LTA, LY6E, LYNX1, LYPD2, MAD1L1, MAEA, MAML2, MARCKS, MARVELD1, ME1, MFHAS1, MGAM, MGAT3, MGLL, MGST1, MIB1, MICU3, MME, MMP25, MMP9, MN1, MOV10, MPIG6B, MPPED2, MRC1, MS4A3, MS4A4A, MSLN, MSMB, MSR1, MT2A, MTARC1, MTARC2, MX1, MX2, MXRA7, MYO1D, MYO1E, MYO1G, MYO7B, MYOF, NAPA, NAV1, NCOR2, NEDD4L, NEURL1, NEXN, NFIA, NFIX, NISCH, NKD1, NLGN1, NLRC5, NLRP12, NME7, NOG, NPC2, NPY1R, NQO2, NR4A3, NRG1, NRXN1, NSUN7, NT5E, OAS1, OAS2, OAS3, OASL, OLIG1, ORM1, OSM, OTOF, P2RY12, P2RY14, PADI4, PAG1, PANX2, PARP10, PARP12, PARP14, PARP9, PARVA, PAX8, PBX4, PDCD1, PDCD1LG2, PDE1C, PDE9A, PDIA5, PEAR1, PF4, PHLDA1, PHLPP1, PID1, PIGR, PIK3AP1, PKD2, PLAC8, PLEKHB1, PLEKHO1, PML, PMP22, PNPT1, PPARGC1B, PPBP, PPM1H, PPP1R1C, PREX2, PRKAG2, PRKCA, PROK2, PRR4, PSG7, PSMB10, PSMB9, PSME1, PSME2, PSTPIP2, PTCRA, PTGES, PTGFR, PTGFRN, PTGS2, PTK2B, PTPN5, PTPRD, PTPRO, PYGL, RAB39A, RARRES1, RASGEF1B, RASSF6, RCAN1, REC8, RET, RFXANK, RGS10, RGS20, RGS9, RHOT2, RIGI, RIMS2, RIT1, RMI2, RNF121, RNF135, RNF144B, RNF213, RNF31, RPH3A, RRAD, RSAD2, RTP4, RUFY4, RUNX3, S100P, SAMD4A, SAMD9, SAMD9L, SASH1, SCARB1, SCGB3A2, SDC2, SDC3, SECTM1, SELL, SEMA3C, SEMA5A, SEMA6B, SEPTIN4, SERPINA1, SERPING1, SFTPA2, SHISA5, SIGLEC1, SLA, SLAMF7, SLAMF8, SLC2A6, SLC2A9, SLC31A2, SLC38A9, SLC5A4, SLC6A12, SLC7A4, SLC7A5, SMAD6, SMCO4, SMTNL1, SNAI1, SNAP91, SNED1, SNX29, SNX8, SORT1, SOS2, SOX11, SP110, SPACA3, SPARC, SPATA6L, SPATS2L, SPIDR, SPMIP2, SPN, SRC, SSTR3, ST6GALNAC3, STAB1, STAT1, STAT2, STX11, SVEP1, SYN3, SYTL3, TAF8, TAL1, TAP1, TAP2, TAPBP, TCF7L2, TCN2, TERF2, TFF2, TGIF1, TGM2, THBD, THBS1, THEMIS2, THRB, TIMM10, TLE2, TMEM140, TMEM191B, TMEM196, TMEM229A, TMEM272, TMEM40, TNFAIP6, TNFRSF13B, TNFRSF18, TNFSF10, TNS1, TPPP, TPRG1, TRAFD1, TRANK1, TREM2, TREML1, TRIM22, TRIM5, TRIM58, TRIM69, TRMT6, TRPS1, TTLL8, TUBA1A, TUBB1, TYMP, UBE2L6, UCP1, UNC5C, UPP1, USP18, USP46, VAMP5, VCAN, VNN1, WARS1, WDFY1, WFDC2, WIPF1, WLS, WRAP73, WT1, XAF1, XPC, XRCC2, XRN1, XYLT1, ZBED11, ZBP1, ZBTB20, ZCCHC2, ZDHHC11B, ZNF331, ZNF365, ZNF385D, ZNF681, ZNF697, ZNF7, ZNF703, ZNF827, ZNHIT2

Column: 41591_2025_3887_MOESM2_ESM.xlsx-Supplementary_Data_20-feature
Genes (630): AARS1, ABCB1, ABCB10, ABCB4, ABI1, ABLIM3, ACE, ACKR3, ADGRA2, AGBL5, AHR, AK9, AKAP19, AKAP7, AMIGO1, AMPD3, ANGPT1, ANKRD22, ANKRD37, ANXA11, ANXA3, AOX1, APBB1IP, APLP1, APOBEC3G, APOL1, AREG, ARHGAP24, ARID5B, ARPC2, ASCL1, ASXL2, ATF3, ATP10A, ATP11B, ATXN7L1, B2M, B3GNT5, BARHL1, BASP1, BATF2, BCAS4, BCAT1, BCL11A, BCL9L, BDNF, BHLHE40, BID, BMP6, BPIFA3, BRMS1L, BTBD19, BTG1, C12orf56, C4orf50, C6orf132, C8orf48, CABP5, CACNA2D1, CALD1, CAMSAP2, CAPG, CASP1, CASP8AP2, CAVIN2, CBLN1, CCDC102A, CCDC85A, CCDC88B, CCL13, CCL26, CCL4, CCN2, CCNA1, CCNH, CD226, CD36, CD38, CD40LG, CD63, CD82, CD83, CD9, CDC42EP3, CDCA7, CDK5R1, CDKN1A, CDKN2D, CEBPA, CFAP210, CHORDC1, CHRNB1, CHST11, CHTOP, CIMAP1B, CISH, CKAP2, CLC, CLCN3, CLDND2, CLEC1B, CLIC3, CLIC5, CLU, CMTM5, CNIH3, CNR1, CNTNAP2, COL1A1, COL2A1, COL4A3, COXFA4L3, CPNE5, CPXM1, CREB3L2, CRP, CRYBA2, CTDSPL, CTNNB1, CTSL, CTTN, CXCL2, CXCL5, CXCL6, CXCR1, CXCR4, CYB561, CYB5R1, CYP1B1, DACT1, DAG1, DBP, DCAF4, DDIT4, DHODH, DIO3, DISC1, DKK1, DNAH3, DNAJB5, DNASE1L2, DOCK1, DOCK9, DPP8, DSCAML1, DSE, DUSP10, DUSP4, DYSF, E2F2, EAF1, ECE2, ECT2L, EDAR, EEA1, EEIG2, EFNA4, EGF, ELK3, ELL2, ELOVL5, ELOVL7, EMC1, EMP1, ENG, ENKUR, EPB41L3, EPHA1, EREG, ESAM, ETV7, EXOSC9, EYA3, FAM110B, FAM13A, FARP2, FASLG, FAXDC2, FBLN7, FBXL16, FBXO5, FBXO6, FCGR1A, FEZ1, FHL3, FHOD1, FMNL3, FOSB, FOSL1, FOXI2, FOXN3, FOXP4, FSTL1, FUCA1, FZD1, FZD2, GASK1B, GBP1, GBP5, GFRA1, GLCCI1, GLIS3, GLRA3, GNAI1, GNAZ, GNG11, GNG7, GP6, GP9, GPC5, GPR15, GPR157, GPR161, GPR84, GPSM3, GPX3, GRID2, GRIN1, GRIN2A, GRK2, GSG1L, GTF3C5, GTPBP8, GUCY1B1, GULP1, GZF1, HAPLN1, HAS1, HBEGF, HCFC1R1, HCLS1, HCST, HEMGN, HES1, HIBADH, HIF1A, HK2, HLX, HPS6, HPSE, HRH2, HRNR, HSPA5, HSPH1, IER3, IFI6, IFIT2, IFITM10, IFNG, IFRD1, IL1B, IL1R1, IL20RB, IL21R, INPP4B, INPP5A, INSYN2A, INTS6, IQGAP3, IRAK2, IRS2, ITGA2B, ITGA5, ITGA9, ITGAV, ITGB3, ITGB5, ITPR1, JAG1, JMJD1C, JUN, KCNK1, KCTD21, KDM6B, KIAA1671, KIFC3, KLHDC7B, KLHL6, KLK5, KRCC1, L3MBTL4, LAIR1, LAMB3, LAMP3, LDHA, LDLRAD4, LGALS3BP, LGALSL, LGMN, LIMS1, LMNA, LMO2, LNPEP, LRP3, LRRC34, LRRC75A, LTBP1, LTBP4, LY6E, LY9, MAD1L1, MAFB, MAFF, MAGI1, MAN2A1, MAP1A, MAP2, MAPK8IP3, MARCHF3, MARCKSL1, MC2R, MCEMP1, MEIS1, MELTF, MERTK, MFAP3L, MITF, MLF1, MLLT1, MLXIPL, MMP1, MMRN1, MPIG6B, MRPL44, MRRF, MS4A14, MSRB1, MT1X, MT2A, MTHFD1L, MTIF3, MYCL, MYL9, MYLK, MYRIP, N4BP3, NACC2, NADK2, NAGA, NATD1, NCF2, NCOR2, NCS1, NDFIP2, NDUFV3, NECTIN4, NEDD4L, NEIL3, NFATC2, NFKB1, NFYA, NICOL1, NID2, NIPAL4, NKAIN2, NKD1, NKX3-1, NLRC5, NLRP3, NMU, NOCT, NOD1, NR4A1, NR4A2, NR4A3, NRARP, NRDC, NRGN, NRIP3, NRXN3, NT5DC1, NXPH4, OASL, OGDH, OGFOD2, OLR1, OPCML, OR1Q1, OSM, P2RY1, P2RY12, P2RY2, PALD1, PAQR7, PAQR8, PARD3, PAWR, PBX1, PCNT, PCSK6, PDE4B, PDE4DIP, PDGFA, PDGFB, PDLIM2, PDLIM7, PDXK, PEAR1, PENK, PEX5L, PF4, PGM2L1, PHACTR1, PHLDA1, PHLDA2, PHLDB2, PIGH, PKD2, PKHD1L1, PKIG, PLAU, PLAUR, PLCB1, PLCD1, PLIN2, PLK3, PLPP1, PLPP3, PLPPR2, PLXNB2, PMEPA1, PNP, PNPLA7, POLR3E, POU6F2, PPARGC1B, PPBP, PPFIBP2, PPIF, PPP1R12B, PPP1R35, PPP2R5E, PRDM2, PRDX5, PREX2, PRKAR2A, PRKAR2B, PRKCA, PRKCI, PROS1, PRR16, PRR5, PTGES, PTGS1, PTGS2, PTPN13, PTPN14, PTPRG, PTPRN2, PUM3, PUS7, PWP2, PYM1, QPCTL, QTGAL, RAB3GAP1, RAB6B, RASGEF1B, RASSF2, RBFOX1, RBM23, RDH13, RETREG1, RFX2, RFXANK, RGCC, RGS1, RGS16, RGS6, RHEBL1, RHOBTB1, RHOU, RIPOR3, RNF126, RNF135, ROBO1, RPL37, RRAD, RTN1, RUFY4, RXRG, S100A11, S100A12, S100A9, S100P, S1PR2, S1PR4, SALL1, SAMTOR, SARDH, SAXO5, SCD, SCN4B, SDC2, SDC4, SDS, SEC14L2, SEC14L5, SELP, SEMA7A, SEPTIN5, SERPINE1, SERPINE2, SERPING1, SERTAD1, SF3A3, SF3B4, SGK1, SH2D1B, SH3BGRL2, SIAH3, SIGLEC1, SIT1, SKI, SKIDA1, SKIL, SLC25A3, SLC29A1, SLC2A3, SLC30A1, SLC35E4, SLC67A2, SLC7A5, SMAD7, SMOX, SNAI1, SNX19, SORCS2, SOX17, SPACA3, SPAG1, SPARC, SPG21, SPIB, SPRY1, SPTB, SPTBN2, SPX, SRSF5, SSH3, STEAP4, STK10, STMN3, STX1A, SUPT20H, SYNE3, TAL1, TAMALIN, TBC1D22B, TCAF1, TCOF1, TDRP, TEF, TGFA, TGIF1, THBD, THBS1, THBS3, TIMP3, TJP2, TK2, TKT, TMEM121B, TMEM129, TMEM204, TMEM40, TMEM88, TMIGD2, TNFAIP3, TNFRSF11B, TNFRSF12A, TNFRSF8, TNFSF10, TNFSF14, TNFSF4, TNPO2, TNS1, TPM1, TPST1, TPX2, TRAFD1, TREML1, TRIB1, TRIM24, TRIM58, TRMT11, TRPC1, TSPAN33, TSPAN5, TSPAN9, TSPO, TUBA1A, TUBB1, TWNK, TYMP, UNC5B, UPP1, USP35, VASH1, VASH2, VAT1, VDR, VEGFA, VEGFC, VIL1, VWF, WDTC1, WT1, XKR5, XYLT1, YPEL5, ZBTB7B, ZCCHC14, ZMIZ1, ZNF141, ZNF175, ZNF234, ZNF503, ZNF519, ZNF57, ZNF616, ZNF668, ZNF703, ZNF709, ZNF75A, ZNF787, ZNF790, ZNF791, ZSWIM6, ZZEF1

Column: 41591_2025_3887_MOESM2_ESM.xlsx-Supplementary_Data_21-feature
Genes (481): ABCB4, ABLIM1, ACSL1, ACSL6, ACVR1C, ADA2, ADAM12, ADAM28, ADAP1, ADGRA2, ADGRE2, ADGRG1, ADGRG5, ADPRM, ADTRP, AGAP1, AHRR, AJM1, AK5, AKR1C1, AKR1E2, ALS2CL, AMIGO1, ANK1, ANK3, ANKLE1, ANKRD55, AP3M2, APOBEC3B, AQP3, ARHGAP15, ARHGAP17, ARHGAP24, ARHGEF28, ARHGEF4, ARID1B, ARL15, ARSB, ASH1L, ASTN2, ATF3, ATP11A, AXIN2, B3GAT1, BACH1, BAG3, BAG5, BAHD1, BCAT1, BCL11B, BICC1, BMAL1, BNC2, BNIP2, C14orf132, C19orf47, C1orf21, CA6, CACHD1, CACNA1I, CACNA2D2, CAMK4, CAMSAP2, CAVIN2, CCDC122, CCR4, CCR7, CD164L2, CD19, CD22, CD27, CD28, CD59, CD7, CD72, CD84, CDC37, CDC50B, CDK6, CDKN1A, CDKN1C, CEACAM18, CEP170B, CEP78, CERK, CHMP7, CHST10, CLDND2, CLPB, CLSTN1, CLU, CMTM2, CMTM5, CNTNAP2, COBLL1, COL27A1, COL6A1, COL6A3, CORO2B, COXFA4L2, CR2, CRIP2, CRTAM, CSF2, CST7, CTLA4, CTTN, CXCL8, DACT1, DAG1, DAGLB, DBH, DCHS1, DDX25, DHRS3, DHX58, DMTN, DNAJB1, DOCK9, DPF3, DPP4, DRAXIN, DROSHA, DTHD1, ECHDC3, EDAR, EEIG1, EGFLAM, EHMT2, EIF2AK2, EIF2S2, EIF3CL, EIF3E, ELL2, ENPP7, EOMES, EPHA1, EPHX2, EPPK1, ETS1, ETV6, EXOC4, EXOSC3, FAM153A, FAM184A, FAM53B, FBLN7, FBN1, FBXL16, FCER2, FCMR, FCRL1, FCRL2, FCRL5, FCRL6, FGFBP2, FHIT, FLT4, FOXK1, GABPA, GADL1, GAL3ST4, GALNT18, GCNT4, GFI1, GFOD1, GIMAP5, GIMAP7, GLB1L2, GNAL, GNG11, GNLY, GP5, GP9, GPA33, GPC2, GPI, GPR15, GPR153, GPR158, GPR183, GRIA2, GRIK4, GTF2IRD1, GTPBP2, GYG1, GZMA, GZMB, GZMH, H3C10, HABP4, HAP1, HAPLN3, HBEGF, HEATR3, HEATR9, HID1, HIVEP1, HIVEP3, HOOK1, HPCAL4, HTR2A, ICAM3, ICOS, ID3, IER5, IL15, IL1B, IL21R, IL6ST, IL7R, INPP4B, IRF1, ITGA2B, ITGA6, ITGB3, ITGB5, ITPKB, KALRN, KANK1, KCNE1, KCNH8, KIF19, KIF27, KIR2DL1, KLHL14, KLRC2, KLRC3, KLRC4, KLRD1, KLRF1, KRT8, LATS2, LDHB, LDLRAP1, LEF1, LGR6, LMNA, LOC124903372, LRP6, LRRN3, LTB, LTBP3, LZTS3, MAFB, MAL, MAL2, MAN1C1, MAP3K10, MAP3K8, MAPK10, MAST4, MB21D2, MBTD1, MCF2L, MCTP2, MED16, MIB1, MMP28, MPP2, MROH1, MS4A1, MS4A3, MSMO1, MYBL1, MYC, MYO6, MYOM2, NACA2, NBPF15, NCAM1, NCAN, NCOR2, NCR1, NEDD9, NELL2, NFE2L3, NIBAN3, NKD1, NLRP3, NME3, NMUR1, NOG, NOL4, NOSIP, NPIPB5, NR3C1, NR3C2, NR4A1, NR6A1, NTN1, NUAK1, OBSCN, OPTN, OSBPL10, OSBPL5, OSM, OXNAD1, P2RX5, PABPC3, PAM, PARP15, PAX5, PCBD1, PCDH9, PCED1B, PDE9A, PDGFD, PDGFRB, PF4, PHF19, PI16, PIK3IP1, PKIA, PLAG1, PLCG2, PLCL1, PLEC, PLEKHB1, PLEKHG1, PLEKHG4, PLEKHG5, PLEKHH2, PLK3, PLXDC1, PODN, PPBP, PPP1R2B, PPP2R2B, PPP2R5E, PPT2, PRF1, PRIMPOL, PRKAR1B, PRKCA, PROCR, PROSER1, PRR19, PRR5, PRSS23, PTGDR, PTHLH, PTK2, PTPRC, PTPRJ, RARRES1, RASGRF2, RBM11, RCAN3, RERE, RETREG1, RGCC, RGMB, RGPD5, RGS1, RGS10, RGS16, RGS6, RGS9, RHPN1, RNF144B, RNF157, RNLS, RPA2, RPL26, RPS6KL1, RSBN1, RTKN2, RUBCNL, RUFY1, RXRA, RYK, S1PR1, SARDH, SEC14L2, SERINC5, SERPINB6, SERPINE1, SETBP1, SGCZ, SGK1, SGTB, SH2D1B, SH3BGRL2, SIGMAR1, SIPA1, SIRAL2, SIRPG, SKAP1, SLC16A10, SLC1A7, SLC22A17, SLC22A23, SLC32A1, SLC39A1, SLC40A1, SLC6A15, SLC7A6, SLCO4C1, SLX4IP, SNAI1, SNPH, SNX29, SOCS3, SORCS3, SOX13, SPDYA, SPEF2, SPEG, SPON2, SPTBN1, SSH3, SSTR3, ST7, SUSD3, SUSD4, SYDE2, SYNE1, TAPT1, TBC1D4, TBX21, TCEA3, TCF7, TCL1A, TESPA1, TFAM, TFAP4, TFDP1, TGFB1, THBD, THBS1, THEMIS2, TLE2, TMEM204, TMEM272, TMIGD2, TMOD2, TNFAIP8, TNFRSF12A, TNFRSF25, TNFRSF8, TNIP3, TNK1, TNN, TNXB, TPM2, TRABD2A, TRIM10, TRIM7, TRMT6, TSHZ2, TSPAN14, TSPAN15, TSPAN18, TTC38, TUBB1, TXNDC12, UBAC2, UBASH3A, UBR3, UPF3A, UPP1, USP10, USP28, VPS37B, VSTM2A, WAC, WNT7A, WWOX, XYLT1, YPEL1, YTHDC1, ZBTB20, ZC2HC1A, ZC3H11B, ZFP28, ZFYVE9, ZNF423, ZNF662, ZNF787, ZZEF1

Column: 41591_2025_3887_MOESM2_ESM.xlsx-Supplementary_Data_22-feature
Genes (551): A2M, AADACL2, ABCD2, ACACB, ACADL, ACSL1, ACYP2, ADAMTS10, ADAMTS15, ADAMTSL5, ADD2, ADRA2B, ADTRP, AFAP1, AGAP1, AHNAK, AHRR, AK2, AK5, ALAS1, ANGPT1, ANK3, ANKRD9, AP3M2, APOBEC3A, APP, AQP11, AQP9, AREG, ARG1, ARHGAP10, ARHGAP17, ARHGEF1, ARID5A, ARL6IP5, ARRDC2, ATF7IP2, ATP13A1, ATP1B3, ATP5MC1, ATP5MC3, AUTS2, AVPI1, B3GNT7, BABAM2, BAG5, BAHD1, BBC3, BDNF, BLM, BMAL1, BMF, BNC2, BTAF1, BTG2, BTN1A1, C5AR2, C6orf132, CA4, CA6, CALCOCO1, CBLN1, CCDC122, CCDC60, CCDC81, CCL3L1, CCL4, CCL4L2, CCN2, CCR7, CD180, CD1D, CD300E, CD302, CD36, CD40LG, CD7, CD93, CDC14A, CDC42EP3, CDC73, CDCA4, CDCP1, CDK10, CDK5R1, CDK6, CDKN1B, CDKN1C, CELF2, CEMIP2, CEP170, CETN2, CFLAR, CHAF1B, CHEK1, CHLSN, CHST10, CHUK, CITED4, CNGA1, CNOT1, CNOT4, COL13A1, COL27A1, COL2A1, CPLANE2, CREM, CRHR1, CROCC2, CRTAM, CRTAP, CRYBG1, CSF1, CSTA, CTDP1, CTPS1, CTSL, CX3CR1, CXCL16, CXCL17, CXCR1, CXCR6, CYCS, CYSTM1, DAGLB, DDIT3, DDX52, DENND6A, DGAT2, DHX38, DIS3L2, DKK1, DLL1, DNAH3, DNAJB9, DNMBP, DPP8, DPYSL2, DSE, DUSP10, DUSP6, DUSP8, DYNLT1, DYRK2, EBLN2, ECHDC3, EDAR, EGF, EGR3, EHMT2, EIF2AK2, ELL2, ENC1, EPAS1, EPHX1, EPRS1, ERAP2, ERC2, EREG, ERMN, ERP29, ERRFI1, ETS2, EVI2B, EXOSC9, FAM117B, FAM217B, FAS, FBLN2, FBP1, FBXO38, FBXO5, FGFRL1, FHIT, FKBP5, FN1, FOXK1, FOXN2, FOXRED2, GABRG3, GADD45A, GADL1, GALNT18, GALNTL5, GASK1B, GATA3, GCSAM, GDNF, GFI1, GGTA1, GIMAP1, GLIS3, GNAI1, GPR15, GPR153, GPR18, GPR183, GPR68, GRIN2D, GRM8, GSAP, GSK3B, GZMB, H1-10, H1-3, H1-4, HADH, HAND1, HAT1, HAVCR2, HBEGF, HFE, HHEX, HIVEP3, HK2, HOXA6, HPSE, HSBP1, HSH2D, HSPA1A, HSPA1B, HUS1, ID3, IFFO2, IFIH1, IFIT2, IFNA13, IFNG, IFNGR1, IKZF3, IL18RAP, IL1B, IL1R1, IL1R2, IL33R, ILDR2, IMPA1, ING1, ISL1, ITGA6, ITPR1, JAKMIP3, JARID2, JDP2, JUND, KBTBD3, KCNAB1, KCNE1, KCNT2, KCTD11, KHDC4, KHDRBS3, KIAA1671, KIF18A, KIR2DL1, KIR2DL4, KIR2DS4, KIR3DL2, KLHDC8A, KLRG1, KRT5, KRT86, KY, LAMA1, LGR5, LHFPL2, LHX3, LILRA5, LIMA1, LOC102724159, LRP2, LTA, LY9, LYNX1, LYPD2, MAD1L1, MAEA, MAL2, MAP3K8, MAPK7, MAST1, MAT2A, MATN1, MATR3, MCEMP1, MDM4, MERTK, METRNL, METTL8, MIB1, MICA, MICAL2, MICU3, MLC1, MLF1, MLH3, MMP7, MRPL22, MTPN, MUC5B, MYADM, MYDGF, MYH11, MYO10, MYO1G, NAB2, NCAM1, NCK1, NCOR2, NCS1, NEDD9, NFE2L3, NFIL3, NFKBIZ, NHP2, NIBAN2, NID2, NISCH, NLRP6, NR1D1, NR4A3, NSMF, NUGGC, NUMBL, NXNL1, NXPH4, OPN1SW, P2RY1, PABPC3, PAG1, PALM, PAPOLG, PAX5, PAX7, PCBP1, PCDH10, PCDHGA4, PCED1B, PCLO, PDE4A, PDGFA, PDGFB, PFKFB3, PHACTR2, PHC2, PHLPP1, PIGU, PIKFYVE, PLAGL2, PLEK, PLTP, PMAIP1, PMEPA1, PNRC1, POMC, PPBP, PPFIA1, PPM1A, PPM1H, PPP1R15B, PPP2R3A, PPP3CA, PRDM16, PRELID2, PRIMPOL, PRKCA, PRMT2IP, PRND, PRPF38B, PRRG4, PSENEN, PTGES, PTPRE, PUS7L, QPCTL, RAB11FIP1, RAB27B, RAD51B, RAPH1, RASSF1, RBFOX1, RBM27, RGS10, RHAG, RHOB, RHOH, RIC8A, RIMS4, RNF125, RNF135, RNF144B, RNF208, RPL11, RPL41, RPL6, RPP21, RPS15, RPS24, RPTOR, RSRP1, RTBDN, RUMY1, SAMSN1, SASH1, SC5D, SCAMP1, SCG3, SDC2, SDC4, SDCCAG8, SEC14L2, SEC22B, SERGEF, SERPINE1, SERPINE2, SETSIP, SGPL1, SGTB, SH2D1B, SH2D2A, SH3BP4, SH3TC1, SHISA6, SIAH1, SKIDA1, SKIL, SLA, SLA2, SLAMF7, SLC11A1, SLC1A4, SLC25A37, SLC30A10, SLC30A9, SLC38A1, SLC45A4, SLC5A4, SLC5A6, SLC7A5, SLCO4A1, SLF1, SMAD6, SMIM14, SNED1, SNTB1, SNTG1, SNX9, SORD, SOX11, SP4, SP9, SPECC1, SPON2, SPRED2, SRC, STK32C, STOM, STX1A, SUN2, SYNGAP1, SYNM, SYNPO2, SYT11, SYTL3, TAGAP, TAMALIN, TAS2R8, TBC1D8, TCF15, TDRD12, TENM4, TGM2, THEMIS, THEMIS2, THOC6, THSD7A, TICAM1, TIFA, TIMP3, TLE1, TMCC3, TMED7, TMEM161B, TMEM163, TMEM170B, TMEM184A, TMEM240, TMIGD2, TMOD3, TMX4, TNF, TNFRSF12A, TNFRSF1B, TNFRSF21, TNFSF8, TNFSF9, TNNI2, TOB2, TOX, TPCN2, TPST1, TREML1, TRIM25, TRMT6, TRPS1, TRPV3, TSBP1, TSC22D4, TSEN54, TTYH3, TUBB4B, TUBB6, TULP4, TWF2, TWNK, TXK, TYW2, TYW3, UBA3, UBE2D1, UBR1, UGDH, UGT8, UNCX, UPP1, USP6NL, VEGFC, VGLL4, VIM, VOPP1, VPS13B, VWF, WDR77, WEE1, WNK1, XYLT1, YTHDF3, ZBED11, ZBTB10, ZBTB16, ZBTB20, ZC3H12A, ZFPM1, ZMYND15, ZNF385B, ZNF423, ZNF460, ZNF662, ZNF703, ZNF75A, ZSCAN31
